Source: Rummagene, which extracts columns of genes from supplementary tables. Genes are given as human symbols even where the study used another organism, and not in the table's order.

Genes (33): ASXL1, BCOR, BCORL1, CALR, CBL, CBLB, CEBPA, CSF3R, DNMT3A, ETV6, EZH2, FBXW7, GATA2, IDH1, IDH2, IKZF1, JAK2, KDM6A, KIT, KRAS, NPM1, NRAS, PHF6, PTPN11, RAD21, RUNX1, SF3B1, SMC1A, SRSF2, STAG2, TET2, U2AF1, WT1
Column: HEM3-8-e141-s002.pdf-1-Unnamed_0

Paper: PMC11326717
